Paper: PMC6579486 (part 2 of 2)
Gene lists read by software from the paper's tables and supplementary files (Rummagene). Names were converted to human gene symbols, whatever the organism studied; row order is not kept.

Column: mmc2.xlsx-Classes_of_regulated_genes-All
Caption: See also Figures S3 and S4 and **Table S2**  Table S2. Genes Regulated in a SCAF4 or SCAF8-Dependent Manner, Related to Figures 3, 5, and 6
Genes (1293): AAK1 AAR2 AATF ABCB1 ABCC10 ABCC5 ABCD3 ABCG1 ABHD3 ABR ACACA ACACB ACAD10 ACAT1 ACO2 ACOT11 ACOX3 ACSL3 ACSS2 ACTR3B ADD1 ADD3 ADGRL3 ADK AFG3L2 AGAP3 AGBL3 AGK AGO2 AGO3 AGTPBP1 AHI1 AIG1 AIMP1 AK2 AK5 AKAP13 AKAP6 AKR1A1 AKT3 ALDH1L1 ALKBH3 ALMS1 ALPK1 ALPL AMACR AMMECR1 ANAPC16 ANGEL2 ANK3 ANKHD1 ANKLE2 ANKMY1 ANKRD10 ANKRD11 ANKRD12 ANKRD13C ANKRD17 ANKRD44 ANKRD46 ANTXR1 AP1S2 AP2B1 AP3M2 APAF1 APBB1IP APBB2 API5 APLF APPL1 AQR ARB2A AREL1 ARFGEF1 ARFIP1 ARGLU1 ARHGAP15 ARHGAP17 ARHGAP22 ARHGEF2 ARHGEF7 ARID1B ARID4B ARIH2 ARK2C ARK2N ARL5A ARMH1 ARMH3 ARPP19 ASAP1 ASCC3 ASH1L ASH2L ASPH ASRGL1 ATAD2B ATE1 ATF6 ATF7IP ATF7IP2 ATG13 ATG16L2 ATG2B ATG4B ATG9B ATM ATOSA ATP9B ATPAF2 ATRX ATXN1 ATXN7L1 AZIN2 B4GALT4 BABAM2 BACH1 BACH2 BAZ1B BAZ2A BBS2 BCAP29 BCAS3 BCAT1 BCL11A BCL2 BCL2L13 BFAR BICDL1 BIRC6 BLM BLOC1S6 BLTP3B BNIP2 BPTF BRCC3 BRD10 BRD7 BRD9 BRF1 BRI3 BRK1 BRWD1 BSDC1 BTAF1 BTF3L4 BTN3A1 BUB1 BZW2 C11orf58 C19orf25 C21orf91 C6orf62 C8orf34 CA5B CADM1 CALCOCO2 CAMTA1 CANX CARNMT1 CASK CASP8 CASP8AP2 CAST CBL CBLB CC2D2A CCDC122 CCDC126 CCDC32 CCDC40 CCDC66 CCDC88C CCDC90B CCDC93 CCND3 CCR6 CCT4 CD200 CD44 CD58 CD96 CDC123 CDC23 CDC42 CDC42SE1 CDC73 CDK13 CDK19 CDKAL1 CELF2 CEMIP2 CENATAC CENPC CEP104 CEP128 CEP290 CERK CGNL1 CHAF1A CHD2 CHD4 CHD6 CHD7 CHD8 CHEK1 CHIC2 CHMP3 CHMP4A CHP1 CHRD CHTOP CIRBP CLASP1 CLEC18A CLIP1 CLMN CLN5 CLTB CMSS1 CMTM7 CNIH4 CNOT1 CNOT10 CNOT8 CNPY3 CNTLN COG3 COL19A1 COL5A1 COMMD10 COPB1 COPG1 CORIN CORO1C CORO7 COTL1 COX17 CPED1 CPM CRACR2A CREBRF CRELD1 CREM CSNK1A1 CSNK1D CSNK1G2 CTR9 CTSC CUL1 CUL3 CUL4A CUL5 CUX1 CWC27 CXADR CYB5R4 CYBRD1 CYFIP2 CYLD CYP20A1 CYP3A5 CYP4V2 DAAM1 DAG1 DCAF16 DCP2 DDHD1 DDHD2 DDX55 DDX60L DECR1 DELE1 DENND3 DENND4A DENND5A DENND5B DEPDC5 DESI2 DGKD DHDDS DHX15 DHX29 DHX36 DHX38 DIAPH3 DICER1 DIDO1 DIS3L2 DISP1 DIXDC1 DLG1 DMAC2L DMAP1 DNAH1 DNAH14 DNAH17 DNAH7 DNAI4 DNAJB14 DNAJB6 DNAJC1 DNAJC10 DNAJC12 DNAJC24 DNHD1 DOCK1 DOCK2 DOCK5 DOCK6 DOCK7 DOT1L DPP8 DPP9 DPY19L1 DPY19L4 DRC9 DST DTNA DTNB DYNC1H1 EDRF1 EEF1D EEF1E1 EFCAB14 EFHB EFR3A EHMT1 EIF2AK1 EIF2B3 EIF3H EIF3J EIF3K EIF4E3 EIF4ENIF1 EIF4G2 EIF4G3 ELK3 ELK4 ELMO1 ELMOD3 EMSY ENO4 ENSA ENTPD4 ENY2 EPB41 EPC1 EPC2 ERAP2 ERBB3 ERBB4 ERC1 ERCC3 ERCC8 ERV3-1 ESR2 ESYT2 ETNK1 ETV5 EVC EXOC2 EXOC4 EXOC6 EXOC7 EXTL3 FAM107B FAM114A2 FAM120A FAM120AOS FAM120B FAM131B FAM135A FAM13A FAM13B FAM13C FAM151B FAM20B FANCA FARP1 FBLN1 FBN2 FBXL17 FBXL3 FBXL5 FBXO16 FBXO28 FBXO38 FBXO8 FBXW11 FBXW2 FCHSD1 FGD3 FGF13 FGFR2 FHIP2B FIG4 FIGNL1 FKBP15 FLI1 FLT1 FMO4 FMR1 FNBP1 FNBP4 FNIP1 FOXK2 FOXN3 FRAS1 FRMD8 FRY FSTL1 FXR1 G3BP2 GALNT2 GART GATB GCH1 GDAP2 GGA3 GGACT GIGYF2 GIT2 GLCCI1 GLI3 GLIPR1 GLOD4 GLS GLYR1 GMDS GMFB GMIP GNAS GNB5 GNG2 GNPNAT1 GOLGA3 GOLM2 GON4L GOSR2 GPATCH2 GPATCH2L GPBP1L1 GPM6A GRAMD1A GRAMD2B GRIN3B GRIPAP1 GSK3B GTF2E2 GTF2H1 GTF3C2 GTF3C3 HAPSTR1 HAUS2 HBP1 HBS1L HDAC5 HDAC8 HEATR5A HECA HECTD4 HELZ HERC4 HERPUD2 HEXB HIP1 HIPK1 HIRA HMCN1 HMGA2 HMGCLL1 HMGN5 HNRNPC HOMER2 HOOK2 HOOK3 HP1BP3 HPS1 HS2ST1 HSDL1 HYCC2 HYDIN IDE IDS IFI44L IFIH1 IFNAR1 IFNAR2 IFT57 IGF1R IKZF1 IL12RB1 IL21R ILF3 ILKAP IMMP1L IMMT INO80D INPP4B INTS4 INTS6 INTS7 INTS8 IP6K2 IQGAP1 ITFG1 ITFG2 ITGA1 ITGB3BP ITPKB ITSN1 ITSN2 IVNS1ABP JADE1 JAG1 JAK1 JMJD1C KALRN KANSL1 KANSL1L KAT2B KBTBD3 KCMF1 KCNQ2 KCNQ5 KCTD20 KDELR2 KDM4A KDM4B KDM5A KHDRBS3 KIAA0319L KIDINS220 KIF1B KIF2A KIFAP3 KIFBP KIZ KLF3 KLHL24 KLHL28 KLHL6 KLHL7 KMT2A KMT2E KPNA5 KRABD3 KRABD5 KRIT1 L3HYPDH LAMA4 LAMB1 LAMP1 LAMP2 LARP1B LATS1 LCA5L LDAH LEMD3 LEPROTL1 LGALS8 LHFPL4 LHPP LIMK2 LIMS1 LIPG LMBR1 LMF1 LMNB1 LMTK1 LPCAT2 LPIN1 LRCH3 LRPPRC LRRC34 LRRC40 LRRC41 LRRC69 LRRFIP2 LSAMP LUC7L3 LYST MACROD1 MAGI1 MAGI3 MANBA MAP2K2 MAP3K12 MAP3K3 MAP3K8 MAP4K5 MAPK8 MAPKAP1 MARK3 MATCAP2 MATR3 MBNL1 MBNL2 MBTPS2 MCF2L2 MCM6 MCM9 MCPH1 MDFIC MDH1 MDH2 MDM4 MECP2 MED13 MED9 MEF2A MEGF11 MEGF9 METTL2B METTL8 MGA MGAT1 MGAT4A MICOS10 MICU1 MIGA1 MIPOL1 MIS18BP1 MITD1 MLXIP MMAA MMP25 MNAT1 MOK MON2 MORN1 MPHOSPH8 MPPE1 MPPED2 MPRIP MRPL42 MRPL43 MRPS28 MRPS7 MRTFA MSI2 MSRB3 MTBP MTHFD2L MTIF3 MTMR8 MTMR9 MTRF1L MTRR MTSS1 MVD MYO10 MYO15B MYO1E MYO1F MYO3A MYO5A MYOZ3 N4BP1 N4BP2L1 NAA16 NAA25 NAF1 NARF NCAM1 NCAPH2 NCBP3 NCK2 NCKAP1 NCOA1 NCOA2 NCOA5 NCOR1 NCOR2 NDUFA10 NDUFA9 NDUFAF7 NDUFB9 NEBL NECAP2 NEDD4L NEK1 NEK9 NELL2 NFASC NFATC1 NFATC2 NFATC4 NFIA NFRKB NHLRC2 NIBAN1 NIN NIPAL3 NIPBL NISCH NLRC5 NMRK1 NNT NOL11 NOL4L NONO NOTCH2 NR1D2 NR2C1 NR2C2 NR3C1 NREP NRF1 NSD1 NSD3 NSL1 NSMCE2 NT5C2 NTAN1 NUB1 NUBP1 NUCB2 NUDCD3 NUDT21 NUDT3 NUMB NUP153 NUP160 NUP214 NUP42 NUP58 NUP98 OAS2 OCIAD1 ODAD3 ODF2 ODF2L OGDH OGFOD3 OLFML1 OPA1 OPTN ORC4 OSBPL11 OSGIN2 OSTM1 OXCT1 OXR1 P4HA3 PACS1 PAFAH1B1 PAK2 PAM PANK2 PARD3 PARD3B PARP12 PARP9 PAXBP1 PBRM1 PBX3 PCGF5 PCIF1 PCM1 PCMTD1 PCNX2 PCSK4 PDCD2 PDE4D PDE8A PDGFRA PDK2 PDLIM5 PDSS2 PEX14 PEX6 PHACTR2 PHACTR4 PHC3 PHF19 PHF20 PHF20L1 PHF21A PHF3 PHKB PHTF2 PI4KA PIAS2 PICALM PIGB PIGL PIGN PIGX PIK3AP1 PIK3C3 PIK3CD PIK3CG PKD1 PKD1L2 PKMYT1 PKN2 PKP2 PKP4 PLB1 PLCB1 PLCB2 PLCXD1 PLEKHA5 PLEKHO1 PLPBP PLXNC1 PLXND1 PMEPA1 PML PMS1 PNKD PNN PNRC1 POFUT3 POLR1D POLR3E POU2F1 PPA2 PPARD PPHLN1 PPIG PPIP5K1 PPM1B PPP1R7 PPP2R1B PPP2R2A PPP2R3C PPP2R5C PPP3CC PPP4R4 PPP5C PPP6R3 PRDM2 PRELID2 PRICKLE1 PRKAR1A PRKCE PRKD3 PRMT2 PRRC2C PRTFDC1 PRTG PSD PSIP1 PSKH1 PSMA5 PSMD14 PSME4 PSMF1 PTCD2 PTCH2 PTCHD4 PTDSS2 PTK2 PTPN11 PTPN9 PTPRA PTPRJ PTPRM PTPRS PUM1 PUS7L PWWP2A PYM1 QTMAN R3HCC1L RAB10 RAB11FIP3 RAB22A RAB30 RAB3GAP2 RAB5A RABGAP1L RAD1 RAD51C RAI14 RALA RALGAPA1 RALGPS2 RANBP17 RAPGEF6 RAPH1 RASA2 RASSF8 RBBP6 RBM10 RBM23 RC3H2 RECK REL RERG REV1 RFTN1 RFX2 RFX7 RGS12 RGS5 RIBC2 RICTOR RIF1 RIMKLB RIN3 RIOK2 RIOK3 RIPK1 RIPOR2 RNF111 RNF121 RNF157 RNF20 RNF213 RNF215 RNF220 RNPEPL1 RO60 ROPN1B RPA1 RPAIN RPAP2 RPAP3 RPL22L1 RPL31 RPN2 RPS25 RPS3 RPS6KC1 RPS8 RPTOR RPUSD2 RSF1 RSKR RTTN RUNX1T1 RUNX3 RYBP S100PBP SAMD4A SANBR SART3 SBF2 SCAF11 SCLT1 SCLY SCN5A SCP2 SCUBE1 SDCCAG8 SDF2 SEC11A SEC22A SEC22C SEC24A SEC31A SEC61B SEC62 SEL1L3 SELENOI SELL SEMA3D SENP1 SENP6 SERGEF SETD5 SETD7 SETDB1 SF3B2 SFT2D1 SFXN5 SGO2 SGPL1 SGSH SH3KBP1 SH3YL1 SHLD1 SHOC2 SHPRH SHQ1 SIDT2 SIK3 SIL1 SIPA1L1 SLAIN1 SLBP SLC11A2 SLC12A6 SLC20A2 SLC22A31 SLC22A5 SLC25A25 SLC26A1 SLC2A13 SLC30A5 SLC30A6 SLC35A3 SLC37A3 SLC4A7 SLC66A2 SLC67A1 SLC6A15 SLC6A6 SLC9B2 SLC9D1 SLTM SMAD2 SMAD6 SMAP1 SMAP2 SMARCA2 SMARCAD1 SMC3 SMC4 SMC5 SMYD3 SNAP23 SNX13 SNX17 SNX19 SNX4 SNX5 SOBP SON SORL1 SOS1 SOX5 SP110 SP140L SP3 SPIDR SPOP SPPL3 SRCAP SRCIN1 SRPK2 SSBP1 SSBP2 SSH1 SSH2 SSX2IP ST3GAL5 ST7L ST8SIA5 STAG1 STAT1 STAU2 STK16 STK32C STK38 STK4 STMP1 STPG1 STXBP1 STXBP4 STXBP5L SUGCT SUN1 SUPT20H SUSD1 SYNJ2 SYNRG SZT2 TADA2A TAF1B TAF1C TAF2 TAF4 TAF8 TANC2 TANK TARS3 TATDN3 TBC1D15 TBC1D22A TBC1D22B TBC1D23 TBC1D2B TBC1D9B TBCA TBCK TBL1XR1 TBP TCAIM TCEA3 TCEANC TCERG1 TCF12 TCF25 TCP11L2 TDP2 TDRKH TECPR2 TENT2 TERF2 TES TET2 TFDP1 THAP3 THEM4 THOC3 TIA1 TIAM2 TIPRL TKT TLE6 TLL2 TMCC1 TMCO4 TMED2 TMEM126B TMEM131 TMEM131L TMEM14B TMEM181 TMEM185A TMEM245 TMEM25 TMEM67 TMEM87A TMPO TNC TNFRSF10B TNFRSF11A TNIK TNIP1 TNKS TNKS2 TNPO1 TNRC18 TNRC6A TNRC6B TNRC6C TOM1L2 TOP3B TOPBP1 TOR1AIP2 TPD52L1 TPM1 TPM3 TPP2 TRAK1 TRAPPC10 TRAPPC2L TRAPPC9 TRDMT1 TRDN TRIB2 TRIM2 TRIM27 TRIM39 TRIM45 TRIP11 TRIP4 TRMT2A TRMT44 TROAP TRPM3 TRPM7 TRUB1 TSC1 TSC22D2 TSN TSNARE1 TSPAN1 TTC13 TTC17 TTC21B TTC23 TTF2 TUT4 TUT7 TXNRD2 TYW5 UBAP2L UBE2K UBE2R2 UBE2V1 UBE3C UBP1 UBR1 UBR2 UBR5 UBXN2B UBXN4 UFL1 UGCG UHRF2 UMAD1 USP10 USP12 USP15 USP19 USP24 USP32 USP33 USP34 USP37 USP4 USP40 USP45 USP48 USP8 UTP25 VAMP4 VCF1 VEZT VPS13A VPS37B VPS53 VPS54 VRK1 VRK2 VTI1A VWA8 WDFY3 WDPCP WDR20 WDR70 WEE1 WIPF1 WNK1 WSB2 WWC3 WWOX XPO4 XRCC3 XRCC4 XRN1 XTBD1 YAE1 YAF2 YARS1 YBEY YBX3 YEATS2 YEATS4 YPEL4 ZBP1 ZBTB20 ZBTB35 ZC2HC1A ZC3H18 ZC3H6 ZC3HAV1 ZCCHC7 ZDHHC6 ZFAND4 ZFAND5 ZFPL1 ZFX ZFYVE28 ZKSCAN5 ZMYM2 ZMYM4 ZMYM6 ZMYND11 ZNF107 ZNF160 ZNF232 ZNF251 ZNF28 ZNF280D ZNF334 ZNF346 ZNF350 ZNF395 ZNF430 ZNF451 ZNF536 ZNF573 ZNF577 ZNF586 ZNF592 ZNF626 ZNF638 ZNF655 ZNF664 ZNF709 ZNF717 ZNF74 ZNF827 ZNF875 ZNF880 ZNF91 ZNG1A ZRANB1 ZRANB3 ZRSR2 ZSCAN5A ZSWIM6 ZXDC ZZEF1 ZZZ3

Column: mmc2.xlsx-Classes_of_regulated_genes-Class_i
Caption: See also Figures S3 and S4 and **Table S2**  Table S2. Genes Regulated in a SCAF4 or SCAF8-Dependent Manner, Related to Figures 3, 5, and 6
Genes (706): AAK1 AATF ABCC5 ABCD3 ABHD3 ACACA ACAT1 ACO2 ACOX3 ACTR3B ADD3 AFG3L2 AGK AGO2 AGO3 AIG1 AK2 AKAP13 AKT3 ALDH1L1 ALKBH3 ALMS1 AMMECR1 ANAPC16 ANKHD1 ANKLE2 ANKRD11 ANKRD12 ANKRD44 ANKRD46 ANTXR1 AP2B1 AP3M2 APAF1 APBB2 AQR ARFGEF1 ARFIP1 ARGLU1 ARHGEF7 ARID1B ARID4B ARIH2 ARK2N ARL5A ARMH1 ARMH3 ASAP1 ASH1L ASRGL1 ATAD2B ATE1 ATF6 ATF7IP2 ATG13 ATG2B ATG4B ATP9B ATPAF2 ATRX ATXN1 ATXN7L1 BABAM2 BACH1 BACH2 BCAP29 BCAT1 BCL11A BCL2 BCL2L13 BFAR BICDL1 BIRC6 BLM BLOC1S6 BLTP3B BPTF BRCC3 BRD7 BRF1 BRWD1 BUB1 C11orf58 C19orf25 CA5B CADM1 CARNMT1 CAST CC2D2A CCDC66 CCDC88C CCDC93 CCT4 CD58 CD96 CDC23 CDC42 CDC42SE1 CDC73 CDK13 CDK19 CEMIP2 CENATAC CEP104 CERK CHD4 CHD6 CHD7 CHD8 CHEK1 CHIC2 CHTOP CIRBP CLASP1 CLMN CLTB CMSS1 CNIH4 CNOT1 CNOT10 CNTLN COG3 COPG1 CORO1C COTL1 CREBRF CRELD1 CREM CSNK1A1 CSNK1D CSNK1G2 CTSC CUL3 CUL5 CWC27 CXADR CYB5R4 CYFIP2 CYLD CYP20A1 CYP4V2 DAG1 DCAF16 DCP2 DDHD1 DDHD2 DDX55 DDX60L DENND4A DENND5A DENND5B DESI2 DHDDS DHX29 DHX36 DHX38 DIAPH3 DIDO1 DLG1 DMAC2L DNAH1 DNAJB14 DNAJB6 DNAJC1 DNAJC10 DNAJC12 DOCK5 DOCK6 DOCK7 DOT1L DPP8 DPP9 DPY19L1 DRC9 DST EDRF1 EEF1E1 EFCAB14 EHMT1 EIF2AK1 EIF2B3 EIF3K EIF4E3 EIF4G2 EIF4G3 ELK3 ELK4 ELMO1 EMSY ENTPD4 ENY2 EPC1 EPC2 ERAP2 ETNK1 ETV5 EXOC2 EXOC6 EXOC7 FAM107B FAM114A2 FAM120A FAM120AOS FAM120B FAM131B FAM13A FAM13B FAM20B FANCA FARP1 FBXL17 FBXL3 FBXL5 FBXO16 FBXO28 FBXO8 FBXW11 FBXW2 FCHSD1 FGD3 FGFR2 FIGNL1 FLI1 FNBP4 FOXK2 FRMD8 FXR1 G3BP2 GALNT2 GART GCH1 GDAP2 GGA3 GGACT GIGYF2 GIT2 GLCCI1 GLOD4 GLS GLYR1 GMFB GNAS GNB5 GNPNAT1 GOLGA3 GPATCH2 GPBP1L1 GPM6A GRAMD1A GSK3B GTF2E2 GTF3C2 GTF3C3 HAPSTR1 HAUS2 HBP1 HBS1L HDAC5 HDAC8 HECTD4 HELZ HERC4 HIP1 HMGN5 HNRNPC HOMER2 HP1BP3 HPS1 HSDL1 IDE IDS IFT57 IGF1R IMMT INO80D INTS6 IP6K2 ITFG1 ITGB3BP ITPKB ITSN1 ITSN2 IVNS1ABP JADE1 JAG1 KCMF1 KDELR2 KDM4A KDM5A KHDRBS3 KIAA0319L KIDINS220 KIF2A KIFAP3 KIFBP KIZ KLF3 KLHL28 KLHL7 KMT2A KMT2E KPNA5 KRABD3 LAMA4 LAMB1 LAMP1 LATS1 LEMD3 LEPROTL1 LHPP LMBR1 LMF1 LMNB1 LPIN1 LRPPRC LRRC40 LRRC41 LRRFIP2 LUC7L3 LYST MANBA MAP2K2 MAPK8 MAPKAP1 MARK3 MBNL1 MBNL2 MCM9 MDH2 MECP2 MED13 MEGF11 METTL8 MGA MGAT4A MIGA1 MIS18BP1 MITD1 MLXIP MOK MORN1 MPHOSPH8 MPPE1 MPRIP MRPL42 MRPL43 MRPS28 MRPS7 MSI2 MSRB3 MTIF3 MTMR9 MTRF1L MTRR MYO10 MYO1F NAA16 NAA25 NCAM1 NCAPH2 NCBP3 NCK2 NCOA1 NCOR1 NCOR2 NDUFA10 NDUFAF7 NEBL NECAP2 NEDD4L NEK9 NFATC1 NFIA NFRKB NIPAL3 NIPBL NISCH NLRC5 NMRK1 NNT NONO NOTCH2 NR1D2 NR2C1 NR2C2 NR3C1 NRF1 NSD1 NT5C2 NUB1 NUDT3 NUMB NUP160 NUP98 ODAD3 ODF2 ODF2L OGDH OGFOD3 OPTN OSBPL11 OSGIN2 OXR1 PAFAH1B1 PAK2 PARD3 PARP12 PARP9 PBRM1 PCGF5 PCIF1 PCM1 PDE8A PDK2 PDLIM5 PDSS2 PEX14 PHACTR4 PHF19 PHF20L1 PHF21A PHF3 PHKB PHTF2 PIGN PIGX PKN2 PKP4 PMEPA1 PNN POFUT3 POLR1D PPA2 PPARD PPHLN1 PPIG PPM1B PPP1R7 PPP2R1B PPP2R2A PPP2R5C PPP3CC PPP6R3 PRKCE PRKD3 PRMT2 PRRC2C PSKH1 PSMD14 PSME4 PTCD2 PTCH2 PTK2 PTPN9 PTPRA PTPRJ PUM1 PUS7L PWWP2A PYM1 R3HCC1L RAB10 RAB22A RAB5A RAD51C RALA RALGAPA1 RALGPS2 RAPGEF6 RAPH1 RASA2 RBBP6 RBM10 RBM23 RC3H2 RECK REL RERG RFX2 RFX7 RIMKLB RIPK1 RNF121 RNF157 RNF213 RO60 RPA1 RPAIN RPAP2 RPL22L1 RPN2 RPS25 RPTOR RPUSD2 RSF1 RTTN RUNX3 RYBP S100PBP SAMD4A SART3 SBF2 SCAF11 SCP2 SCUBE1 SDCCAG8 SEC22A SEC22C SEC24A SEC61B SEC62 SEL1L3 SELENOI SELL SENP6 SERGEF SETD7 SFXN5 SGPL1 SH3KBP1 SHLD1 SHOC2 SHPRH SHQ1 SIDT2 SIK3 SIPA1L1 SLC11A2 SLC12A6 SLC20A2 SLC22A5 SLC25A25 SLC30A5 SLC30A6 SLC35A3 SLC37A3 SLC66A2 SLC6A15 SLC6A6 SLC9B2 SLC9D1 SLTM SMAP2 SMARCA2 SMARCAD1 SMC4 SMYD3 SOBP SON SP3 SPIDR SPOP SPPL3 SRCAP SRCIN1 SRPK2 SSBP1 SSH1 SSH2 SSX2IP ST7L STAG1 STAT1 STAU2 STK16 STK32C STK38 STK4 STMP1 STPG1 SUN1 SUPT20H SUSD1 SYNJ2 SYNRG TADA2A TAF1B TAF1C TAF2 TAF4 TAF8 TANC2 TANK TARS3 TATDN3 TBC1D15 TBC1D22A TBC1D22B TBC1D9B TBCA TCERG1 TCF25 TDP2 TDRKH TENT2 TERF2 TES TET2 TFDP1 THAP3 THEM4 TIA1 TIPRL TKT TMCC1 TMCO4 TMED2 TMEM126B TMEM131 TMEM181 TMEM185A TMEM245 TMEM87A TMPO TNFRSF10B TNFRSF11A TNIK TNIP1 TNKS TNKS2 TNRC18 TOPBP1 TOR1AIP2 TPM3 TPP2 TRAK1 TRAPPC10 TRAPPC2L TRAPPC9 TRIB2 TRIM27 TRIM45 TRIP11 TRPM7 TSC1 TSN TTC17 TTC23 TTF2 TUT4 TUT7 TXNRD2 TYW5 UBAP2L UBE2K UBE2R2 UBE2V1 UBP1 UBR2 UFL1 UGCG USP12 USP19 USP24 USP33 USP34 USP37 USP45 USP48 USP8 VAMP4 VCF1 VEZT VPS13A VPS53 VRK1 VRK2 WDFY3 WDR20 WDR70 WIPF1 WNK1 WSB2 WWOX XTBD1 YARS1 YEATS2 ZBTB35 ZC3HAV1 ZCCHC7 ZFAND4 ZFPL1 ZFX ZFYVE28 ZKSCAN5 ZMYM4 ZNF107 ZNF232 ZNF28 ZNF280D ZNF334 ZNF350 ZNF395 ZNF430 ZNF536 ZNF592 ZNF655 ZNF74 ZNF827 ZNF880 ZNF91 ZRANB1 ZSCAN5A ZSWIM6 ZXDC ZZEF1

Column: mmc2.xlsx-Classes_of_regulated_genes-Class_ii
Caption: See also Figures S3 and S4 and **Table S2**  Table S2. Genes Regulated in a SCAF4 or SCAF8-Dependent Manner, Related to Figures 3, 5, and 6
Genes (474): ABCC10 ABR ACACB ACAD10 ACOT11 ACSS2 ADGRL3 ADK AGAP3 AGBL3 AGTPBP1 AHI1 AIMP1 AK5 AKAP6 AKR1A1 ALPK1 ALPL AMACR ANAPC16 ANK3 ANKMY1 ANKRD10 AP1S2 API5 APLF APPL1 ARHGAP17 ARHGAP22 ARHGEF2 ARK2C ARMH3 ASH2L ASPH ATF7IP ATG16L2 ATG9B ATM ATOSA AZIN2 B4GALT4 BAZ2A BBS2 BCAS3 BICDL1 BNIP2 BRD10 BRD9 BRI3 BSDC1 BTF3L4 BZW2 C8orf34 CALCOCO2 CAMTA1 CANX CARNMT1 CASK CASP8 CASP8AP2 CCDC122 CCDC126 CCDC32 CCDC40 CCDC90B CCND3 CDKAL1 CEP128 CEP290 CGNL1 CHAF1A CHD2 CHMP4A CHRD CLEC18A CNOT8 COL19A1 COL5A1 CORIN CORO7 COX17 CPED1 CPM CRACR2A CUL1 CUX1 CYBRD1 CYP3A5 CYP4V2 DAAM1 DECR1 DELE1 DEPDC5 DGKD DICER1 DIS3L2 DISP1 DIXDC1 DMAP1 DNAH14 DNAH17 DNAH7 DNAI4 DNAJC24 DOCK1 DPY19L4 DTNA DTNB DYNC1H1 EEF1D EFHB ELMOD3 EMSY ENO4 ENSA EPB41 ERBB3 ERBB4 ERC1 ERCC8 ERV3-1 ESR2 EVC EXOC4 FAM120AOS FAM120B FAM135A FAM13C FAM151B FBLN1 FBN2 FBXO38 FGF13 FHIP2B FIG4 FKBP15 FLT1 FMO4 FMR1 FNIP1 FOXN3 FRAS1 FRY FSTL1 GATB GCH1 GLI3 GMDS GMIP GOLM2 GON4L GOSR2 GPATCH2L GRIN3B GRIPAP1 GSK3B HEATR5A HEXB HIPK1 HMCN1 HMGA2 HMGCLL1 HOOK2 HS2ST1 HYCC2 HYDIN IFI44L IFIH1 IFNAR2 ILF3 IMMP1L INPP4B INTS7 INTS8 ITFG2 ITGA1 JMJD1C KALRN KANSL1 KANSL1L KAT2B KBTBD3 KCNQ2 KCNQ5 KDM4B KIF1B KRABD5 KRIT1 L3HYPDH LAMP1 LAMP2 LARP1B LCA5L LDAH LGALS8 LHFPL4 LIMK2 LIMS1 LIPG LMTK1 LPCAT2 LRCH3 LRRC34 LRRC40 LRRC69 LSAMP MACROD1 MAGI1 MAGI3 MAP3K12 MAP3K3 MATCAP2 MBNL2 MBTPS2 MCF2L2 MDFIC MDM4 MED9 MEF2A METTL2B MGAT1 MICOS10 MICU1 MIGA1 MIPOL1 MMAA MMP25 MNAT1 MPPED2 MTBP MTHFD2L MTMR8 MTSS1 MYO15B MYO1E MYO3A MYOZ3 N4BP1 NAF1 NCBP3 NCKAP1 NDUFA9 NDUFB9 NEK1 NELL2 NFASC NFATC4 NHLRC2 NOL11 NOL4L NREP NSL1 NSMCE2 NTAN1 NUBP1 NUCB2 NUDCD3 NUDT3 NUP153 NUP214 NUP42 OLFML1 OPA1 ORC4 OSBPL11 OSTM1 OXCT1 P4HA3 PAM PANK2 PARD3B PBX3 PCMTD1 PCNX2 PCSK4 PDCD2 PDE4D PDGFRA PHACTR2 PHC3 PI4KA PICALM PIGB PIGL PIK3C3 PIK3CD PKD1 PKD1L2 PKMYT1 PKP2 PLB1 PLCB1 PLCB2 PLCXD1 PLEKHA5 PLEKHO1 PLPBP PLXNC1 PLXND1 PNKD POLR3E PPIP5K1 PPP2R3C PPP4R4 PPP5C PRDM2 PRELID2 PRICKLE1 PRKAR1A PRTFDC1 PRTG PSD PSMA5 PTCHD4 PTDSS2 PTPN11 PTPRM PTPRS PYM1 QTMAN R3HCC1L RAB10 RAB3GAP2 RABGAP1L RAI14 RANBP17 RASSF8 REL REV1 RGS12 RGS5 RIBC2 RICTOR RIF1 RIOK2 RIOK3 RIPOR2 RNF111 RNF215 RNPEPL1 ROPN1B RPAP3 RPL31 RPS3 RSKR RUNX1T1 RYBP SANBR SCLT1 SCLY SCN5A SDF2 SEMA3D SENP1 SETD5 SETDB1 SF3B2 SGO2 SGSH SH3YL1 SHLD1 SIL1 SLC22A31 SLC26A1 SLC2A13 SLC67A1 SMAD2 SMAD6 SMC3 SNAP23 SNX13 SNX17 SNX19 SNX4 SOS1 SOX5 SP110 ST3GAL5 ST8SIA5 STK38 STXBP1 STXBP4 STXBP5L SUGCT SZT2 TBC1D22B TBCA TBCK TCAIM TCEA3 TCEANC TCP11L2 TECPR2 THOC3 TIAM2 TLE6 TLL2 TMEM131L TMEM14B TMEM181 TMEM25 TMEM67 TNC TNKS2 TNPO1 TNRC6C TOM1L2 TOP3B TPD52L1 TPM1 TRDMT1 TRDN TRIM2 TRIM39 TRIP4 TRMT2A TRMT44 TROAP TRPM3 TRUB1 TSNARE1 TSPAN1 TTC13 UBE2K UBE2R2 UBR1 UBXN2B UBXN4 UHRF2 UMAD1 USP15 USP32 USP4 USP40 UTP25 VAMP4 VTI1A VWA8 WDPCP WEE1 XPO4 XRCC3 XRCC4 XRN1 YAE1 YBEY YBX3 YEATS4 YPEL4 ZC2HC1A ZC3H18 ZC3H6 ZFAND5 ZKSCAN5 ZMYM6 ZMYND11 ZNF107 ZNF160 ZNF251 ZNF346 ZNF451 ZNF573 ZNF577 ZNF586 ZNF592 ZNF638 ZNF664 ZNF709 ZNF717 ZNF875 ZNG1A ZRANB3 ZSWIM6 ZZZ3

Column: mmc2.xlsx-Classes_of_regulated_genes-Class_iii
Caption: See also Figures S3 and S4 and **Table S2**  Table S2. Genes Regulated in a SCAF4 or SCAF8-Dependent Manner, Related to Figures 3, 5, and 6
Genes (148): AAR2 ABCB1 ABCG1 ACSL3 ADD1 ANGEL2 ANKRD13C ANKRD17 APBB1IP ARB2A AREL1 ARHGAP15 ARPP19 ASCC3 BAZ1B BRK1 BTAF1 BTN3A1 C21orf91 C6orf62 CBL CBLB CCR6 CD200 CD44 CDC123 CELF2 CENPC CHMP3 CHP1 CLIP1 CLN5 CMTM7 CNPY3 COMMD10 COPB1 CTR9 CUL4A DENND3 DHX15 DNHD1 DOCK2 EFR3A EIF3H EIF3J EIF4ENIF1 ERCC3 ESYT2 EXTL3 FNBP1 GLIPR1 GNG2 GRAMD2B GTF2H1 HECA HERPUD2 HIRA HOOK3 IFNAR1 IKZF1 IL12RB1 IL21R ILKAP INTS4 IQGAP1 JAK1 KCTD20 KLHL24 KLHL6 MAP3K8 MAP4K5 MATR3 MCM6 MCPH1 MDH1 MEGF9 MON2 MRTFA MVD MYO5A N4BP2L1 NARF NCOA2 NCOA5 NFATC2 NIBAN1 NIN NSD3 NUDT21 NUP58 OAS2 OCIAD1 PACS1 PAXBP1 PEX6 PHF20 PIAS2 PIK3AP1 PIK3CG PML PMS1 PNRC1 POU2F1 PSIP1 PSMF1 RAB11FIP3 RAB30 RAD1 RFTN1 RIN3 RNF20 RNF220 RPS6KC1 RPS8 SEC11A SEC31A SFT2D1 SLAIN1 SLBP SLC4A7 SMAP1 SMC5 SNX5 SORL1 SP140L SSBP2 TBC1D23 TBC1D2B TBL1XR1 TBP TCF12 TNRC6A TNRC6B TSC22D2 TTC21B UBE3C UBR5 USP10 VPS37B VPS54 WWC3 YAF2 ZBP1 ZBTB20 ZDHHC6 ZMYM2 ZNF626 ZRSR2

Column: mmc1.xlsx-FLAG-SCAF4-Gene_names
Caption: See also Figures S2 and S3 and **Table S1**  Table S1. Label-free Protein Quantification of FLAG-SCAF4 and FLAG-SCAF8 IPs, Related to Figure 2
Genes (648): AAAS AARS2 ACAA2 ACAD11 ACADSB ACAT1 ACOT7 ACSL3 ACTG1 ACTN4 ADAR ADNP AGPS AHNAK AIFM1 AIMP1 AK4 ALDH18A1 ALDH1L2 ALDH5A1 ALDH6A1 ALYREF AP2A1 AP2M1 AP3D1 AQR ARHGAP42 ARHGEF2 ARID2 ATP2A2 ATP5F1A ATP5F1B ATP5F1C BAZ1A BCAP31 BCAS2 BCLAF1 BEND3 BMS1 BUB3 BUD13 BUD31 C1QBP CAD CAMK2D CAND1 CANX CAPN1 CAPZA1 CAPZB CBX3 CCAR1 CCDC47 CCDC88C CCT2 CCT3 CCT4 CCT5 CCT6A CCT7 CCT8 CD2BP2 CDC16 CDC23 CDC40 CDC5L CDC73 CEP70 CFAP20 CHD4 CHERP CHTOP CKAP5 CLPB CLPP CLTC CMAS CMBL CNOT1 CNP COPA COPB1 COPB2 COPG2 COQ8B CORO1C CPNE1 CPNE3 CPSF1 CPSF2 CPSF3 CPSF6 CS CSNK2A2 CTNNBL1 CTPS1 CTR9 CWC22 DAP3 DARS2 DBT DCAF7 DCD DDB1 DDX1 DDX17 DDX21 DDX23 DDX41 DDX42 DDX46 DDX50 DDX6 DEK DHX15 DHX16 DHX30 DHX36 DHX38 DHX40 DHX8 DHX9 DLAT DLD DMAP1 DNAAF5 DNAJA3 DNAJC10 DNAJC7 DNMT1 DOCK4 DPM1 DYNC1H1 E2F6 E2F7 ECHS1 EDC4 EEF1G EEF2 EIF2A EIF2AK2 EIF2S1 EIF2S2 EIF3A EIF3D EIF3F EIF3I EIF4A3 EIF4B ELAC2 ELAVL1 ELMO2 EMD ENO1 ENO2 EPRS1 ERAL1 ERCC6 ERH ERLIN2 ERP44 ESYT1 ETFA EWSR1 EXOSC6 FAF2 FAHD1 FAM120A FANCI FAR1 FASN FASTKD2 FASTKD3 FASTKD4 FASTKD5 FBF1 FDFT1 FEN1 FHL1 FIP1L1 FKBP4 FKBP8 FLII FLNA FOXRED1 FUBP3 FUS FYTTD1 GATAD2A GATAD2B GATD3 GCAT GEMIN5 GFM1 GFM2 GLRX3 GLS GMPS GNL3 GOT2 GPATCH11 GPT2 GRSF1 GSTO1 GTF2I GTPBP6 GUF1 GYS1 H1-10 H3-7 HACD3 HADHA HADHB HDAC1 HDAC2 HK1 HLTF HNRNPA0 HNRNPA2B1 HNRNPAB HNRNPD HNRNPDL HNRNPF HNRNPH1 HNRNPH2 HNRNPH3 HNRNPL HNRNPLL HNRNPUL1 HOMER1 HOMER2 HOXD13 HSD17B12 HSP90AA1 HSPA5 HSPA8 HSPA9 HSPD1 HTATSF1 IARS2 IDH2 IDH3A IDH3B IGF2BP1 ILF2 ILF3 IQGAP1 IRS4 JAK1 JUP KHDRBS1 KIF11 KIF20A KIF4A KIN KPNA2 KPNB1 L2HGDH L3MBTL2 LARS1 LAS1L LEO1 LGALS3 LGALS3BP LIG3 LONP1 LRPPRC LRRC47 LRRFIP2 LRWD1 LUC7L2 MACROH2A1 MARS2 MCAT MCCC2 MCM2 MCM4 MCM5 MCM6 MCM7 MDH2 MFAP1 MGA MKRN2 MOB2 MPRIP MRE11 MRPL3 MRPL37 MRPL38 MRPS15 MRPS2 MRPS22 MRPS23 MRPS27 MRPS31 MRPS34 MRPS35 MRPS7 MRPS9 MSH2 MSH3 MSI1 MSI2 MTA1 MTHFD1 MTHFD1L MTIF2 MTREX MYEF2 MYH14 MYH9 MYL6 MYL6B MYO18A MYO1B MYO5B MYO6 NAP1L1 NARS1 NARS2 NCAPD2 NCAPH NCBP1 NDUFA10 NDUFS1 NDUFS2 NOC2L NOL9 NONO NRDE2 NSF NSUN2 NSUN4 NUCLEOLIN NUDT21 NUP107 NUP133 NUP155 NUP188 NUP205 NUP93 NXF1 OAT OGT OTUD4 P4HA1 P4HB PA2G4 PABPN1 PAF1 PARP1 PAXBP1 PBRM1 PCBP1 PCGF6 PCK2 PCNA PCNP PDE12 PDHB PDHX PDIA3 PDK1 PDK3 PDS5A PFKFB3 PFKL PFKP PFN1 PGRMC1 PHB2 PHF3 PHF5A PHF6 PHRF1 PKM PLK1 PLOD1 PLRG1 PMPCA PNN POLD1 POLDIP2 POLR2A POLR2B POLR2C POLR2E POLR2G POLR2H POLR2I POLRMT PPHLN1 PPIB PPIE PPIH PPIL1 PPIL4 PPM1A PPM1B PPOX PPP1CA PPP1CC PPP1R12A PPP2R1A PRDX3 PRKDC PRMT5 PRORP PRP4K PRPF19 PRPF3 PRPF31 PRPF38A PRPF4 PRPF40A PRPF6 PRPF8 PSIP1 PSMA4 PSMC2 PSMC3 PSPC1 PTBP1 PTCD1 PTCD3 PTGES3 PTPN1 PUF60 PUM1 QPCTL RABL3 RACK1 RAD50 RADIL RAI14 RALY RANGAP1 RARS1 RBBP4 RBM14 RBM15 RBM17 RBM22 RBM25 RBM5 RBM8A RBMX2 RCL1 RCN2 RECQL RECQL5 REST RFC2 RFC3 RFC4 RFC5 RIF1 RING1 RNF2 RNH1 RNPS1 RPA1 RPAP2 RPL11 RPL22 RPL23 RPL24 RPL27 RPL31 RPL38 RPL4 RPL5 RPN1 RPRD1A RPRD1B RPS10 RPS11 RPS12 RPS13 RPS14 RPS16 RPS18 RPS19 RPS20 RPS23 RPS25 RPS3 RPS3A RPS5 RPS6 RPS7 RPS8 RPS9 RSRC1 RTCB RUVBL1 RUVBL2 SAFB SAFB2 SAP18 SART1 SATB2 SCAF1 SCAF11 SCML2 SCYL2 SDHA SEC23A SEC61A1 SEH1L SET SF1 SF3A1 SF3A2 SF3A3 SF3B1 SF3B3 SF3B4 SF3B5 SFPQ SIN3A SKIC3 SKIC8 SLAIN2 SLC1A5 SLC25A1 SLC25A3 SLC25A5 SLU7 SMARCA4 SMARCA5 SMARCB1 SMARCC1 SMARCC2 SMARCD1 SMARCD2 SMC2 SMC3 SMC4 SMCHD1 SMN1 SMNDC1 SMU1 SND1 SNRNP200 SNRNP70 SNRPA SNRPA1 SNRPD1 SNRPD2 SNRPD3 SNRPE SNRPF SNW1 SON SPEN SPIN1 SPINDOC SPTBN1 SRPK2 SRPRA SRPRB SRRT SRSF1 SRSF6 SRSF7 SRSF9 SSBP1 SSRP1 STAU1 STK38 STK38L STOML2 STUB1 SUCLG1 SUGP2 SUGT1 SUPT16H SUPT6H SUPV3L1 SVIL SYNCRIP TAF4 TARDBP TARS2 TASOR TCEA1 TCERG1 TCP1 TES TET2 TFDP1 TFIP11 THOC2 THOC3 THOC6 THRAP3 TIAL1 TIMM50 TMPO TNPO1 TP53 TP53BP1 TRAP1 TRIM25 TRIM28 TSFM TTF2 TUBA1C TUBB2B TUBB3 TUBB6 TUFM U2AF2 U2SURP UBE2M UNC45A USP39 VARS1 VARS2 VCP VIM VIRMA VPS26A VWA8 WBP11 WDR33 WDR5 WDR77 WIZ XPOT XRCC5 XRCC6 XRN2 YARS2 YBX1 YTHDF2 ZBTB24 ZBTB39 ZC3H11A ZC3H18 ZC3HAV1 ZMYM3 ZNF326 ZNF687 ZNF711 ZRANB2

Column: mmc1.xlsx-FLAG-SCAF8-Gene_names
Caption: See also Figures S2 and S3 and **Table S1**  Table S1. Label-free Protein Quantification of FLAG-SCAF4 and FLAG-SCAF8 IPs, Related to Figure 2
Genes (560): AAAS AARS2 ACAA2 ACAD11 ACADSB ACAT1 ACSL3 ACTN4 ADNP AGPS AHNAK ALDH18A1 ALDH5A1 ALDH6A1 ALYREF AP2A1 AP2M1 AQR ARHGAP42 ATP2A2 ATP5F1A ATP5F1B ATP5F1C ATP5PO BAZ1A BCAP31 BCAS2 BCLAF1 BUB3 BUD31 C1QBP CAD CAMK2D CAND1 CANX CAPN1 CAPZA1 CAPZB CBX3 CCAR1 CCDC88C CCT2 CCT3 CCT4 CCT5 CCT6A CCT7 CCT8 CD2BP2 CDC27 CDC40 CDC5L CDC73 CEP70 CFAP20 CHD4 CHERP CHTOP CKAP2 CKAP5 CLPP CLTC CMAS CNP COPA COPB1 COPB2 COQ8B CPNE1 CPNE3 CPSF1 CPSF2 CPSF3 CPSF6 CPSF7 CSNK2B CTNNBL1 CTPS1 CTR9 CWC22 DAP3 DARS2 DBN1 DDB1 DDX1 DDX17 DDX21 DDX23 DDX41 DDX42 DDX46 DDX50 DDX6 DEK DHX15 DHX16 DHX30 DHX38 DHX8 DHX9 DLAT DNAJA3 DNMT1 DOCK4 DPM1 E2F6 EEF1G EEF2 EIF2A EIF2AK2 EIF2S1 EIF2S2 EIF3A EIF3D EIF3I EIF4A3 EIF4B ELAC2 ELAVL1 ELMO2 ENO1 ENO2 ERAL1 ERCC6 ERH ETFA EWSR1 EXOSC6 FABP5 FAHD1 FAM120A FANCI FASN FASTKD2 FASTKD4 FASTKD5 FBF1 FEN1 FHL1 FIP1L1 FKBP4 FKBP8 FLII FLNA FUBP1 FUBP3 FUS FYTTD1 GALK1 GATAD2A GATAD2B GATD3 GFM1 GFM2 GLS GMPS GNL3 GOT2 GPATCH11 GRSF1 GSTO1 GTF2B GTF2I GTF3C5 GYS1 H1-10 HACD3 HADHA HADHB HDAC1 HDAC2 HK1 HNRNPA0 HNRNPA2B1 HNRNPAB HNRNPD HNRNPDL HNRNPF HNRNPH1 HNRNPH2 HNRNPH3 HNRNPL HNRNPUL1 HOMER1 HOMER2 HSP90AA1 HSP90AB1 HSPA5 HSPA8 HSPA9 HSPD1 HTATSF1 IARS2 IDH2 IDH3A IDH3B IGF2BP1 ILF2 ILF3 IQGAP1 IQGAP2 IRS4 JAK1 JUP KCTD5 KHDRBS1 KIF11 KIF4A KIN KPNA2 KPRP L2HGDH L3MBTL2 LAS1L LEO1 LGALS3BP LIG3 LONP1 LRPPRC LRRC47 LRRFIP2 LUC7L2 MACROH2A1 MCAT MCCC2 MCM2 MCM4 MCM5 MCM6 MCM7 MDH2 MFAP1 MGA MOB2 MPRIP MRE11 MRPL1 MRPL19 MRPL3 MRPL37 MRPL39 MRPL47 MRPS15 MRPS2 MRPS22 MRPS23 MRPS26 MRPS27 MRPS31 MRPS7 MRPS9 MSH2 MSH3 MSI2 MTA1 MTHFD1L MTPAP MTREX MUC19 MYEF2 MYH14 MYH9 MYL6 MYL6B MYO18A MYO5B MYO6 NARS1 NCAPH NCBP1 NOC2L NONO NPM1 NSF NSUN2 NUCLEOLIN NUDT21 NUP93 NXF1 OAT OTUD4 P4HB PA2G4 PABPC1 PAF1 PARP1 PAXBP1 PBRM1 PCBP1 PCGF6 PCK2 PCNA PCNP PDE12 PDHB PDK1 PDK3 PFKFB3 PFKP PFN1 PHB2 PHF3 PHF5A PHF6 PHRF1 PKM PLOD1 PLRG1 PNN POLD1 POLDIP2 POLR2A POLR2B POLR2C POLR2E POLR2G POLR2H POLR2I POLRMT PPHLN1 PPIB PPIH PPIL1 PPIL4 PPM1A PPM1B PPP1CA PPP1CB PPP1CC PPP1R10 PPP1R12A PPP2R1A PRDX1 PRDX3 PRKDC PRMT5 PRP4K PRPF19 PRPF3 PRPF31 PRPF38A PRPF4 PRPF40A PRPF6 PRPF8 PSIP1 PSMA4 PSMC2 PSPC1 PTBP1 PTCD1 PTCD3 PTGES3 PTPN1 PTS PUF60 PUM1 QPCTL RABL3 RACK1 RAD21 RAD50 RADIL RAI14 RALY RARS1 RBM14 RBM17 RBM22 RBM25 RBM4 RBM5 RBM7 RBM8A RCL1 RECQL RFC4 RFC5 RIF1 RING1 RNF2 RNH1 RNPS1 ROCK1 RPA1 RPAP2 RPL10 RPL11 RPL22 RPL24 RPL27 RPL38 RPL4 RPL5 RPN1 RPRD1A RPRD1B RPRD2 RPS10 RPS11 RPS12 RPS14 RPS16 RPS18 RPS19 RPS20 RPS25 RPS3 RPS3A RPS5 RPS6 RPS8 RPS9 RSRC1 RTCB RUVBL1 RUVBL2 SAFB SAFB2 SAP18 SART1 SATB2 SCAF1 SCAF11 SCIN SCML2 SCYL2 SDHA SEC61A1 SEH1L SETD2 SF1 SF3A1 SF3A2 SF3A3 SF3B1 SF3B3 SF3B4 SF3B5 SFPQ SIN3A SKA1 SKIC3 SKIC8 SKP1 SLAIN2 SLC25A13 SLC25A3 SLC25A5 SLU7 SMARCA5 SMARCB1 SMARCC1 SMARCC2 SMARCD1 SMARCE1 SMC3 SMC4 SMNDC1 SMU1 SND1 SNRNP200 SNRNP70 SNRPA SNRPA1 SNRPD1 SNRPD2 SNRPD3 SNRPE SNW1 SON SPEN SPIN1 SPINDOC SPTAN1 SPTBN1 SRP68 SRPRA SRPRB SRRT SRSF1 SRSF7 SRSF9 SSBP1 SSRP1 STAU1 STK38 STK38L STOML2 STUB1 SUCLG2 SUGP2 SUGT1 SUPT16H SUPT6H SUPV3L1 SVIL SYNCRIP TAF4 TARDBP TARS2 TASOR TBL3 TCEA1 TCERG1 TCOF1 TCP1 TES TFDP1 TFIP11 THOC2 THOC3 THOC5 THOC6 THRAP3 TIAL1 TIMM50 TMPO TOP1 TP53BP1 TRAP1 TRIM25 TRIM28 TSFM TSLIG3A TTF2 TUBA1C TUBB6 TUFM U2AF2 U2SURP UBE2M UNC45A USP39 VARS1 VARS2 VCP VIM VPS26A VWA8 WBP11 WDR5 WDR77 WDR82 WIZ XRCC6 XRN2 YBX1 YTHDC2 YTHDF2 ZBTB24 ZBTB39 ZC3H18 ZC3HAV1 ZFR ZMAT2 ZMYM3 ZNF326 ZNF638 ZNF711
